Paper: PMC4605953
Source: Rummagene, which extracts columns of genes from supplementary tables. Genes are given as human symbols even where the study used another organism, and not in the table's order.

Column: jgc-12-05-569.nxml--Targets
Caption: few miRNAs whose functions mediate the aging process in the heart have been identified (**Table 1**)  miRNAs implicated in cardiac and vascular agingPNUTSMimecanCTGF TSP-1PAR-4SIRT1AKT3ECM proteinsRTEF-1NOX4
Genes (5): AKT3 F2RL3 NOX4 PPP1R10 SIRT1
